Paper: PMC8521184
Gene lists read by software from the paper's tables and supplementary files (Rummagene). Names were converted to human gene symbols, whatever the organism studied; row order is not kept.

Column: main.nxml--Traits
Caption: MR analysis, only the top ten cataract-associated genes were found in the GeneCards website (**Table 6**)  The serum magnesium-associated and cataract-associated genes included in the PPI network diagram30.49GJA8GJA3EPHA2CRYGDOPA3CRYBB2FTLCRYBB1PAX627.16
Genes (13): ATP2B1, CLDN16, CLDN19, MECOM, MUC1, PCBD1, PEX1, PEX26, PTH, SBDS, SHROOM3, TRPM6, TRPM7

Column: main.nxml--Relevance_scores
Genes (9): CRYBB1, CRYBB2, CRYGD, EPHA2, FTL, GJA3, GJA8, OPA3, PAX6
